Paper: PMC12635791
Source: Rummagene, which extracts columns of genes from supplementary tables. Genes are given as human symbols even where the study used another organism, and not in the table's order.

Column: br-24-01-02078.nxml-Table_II-Gene_name
Genes (7): MMP2, MMP7, ACTB, CDH1, MMP9, CDH2, ZEB1
